Paper: PMC13500447
Gene lists read by software from the paper's tables and supplementary files (Rummagene). Names were converted to human gene symbols, whatever the organism studied; row order is not kept.

Column: 12672_2026_5454_MOESM1_ESM.docx-0-KIF11
Genes (5): CDC20, CDC45, CDK1, RRM2, TOP2A

Column: 12672_2026_5454_MOESM1_ESM.docx-0-GINS1
Genes (5): BIRC5, CDT1, CHAF1B, NUF2, SPC25

Column: 12672_2026_5454_MOESM1_ESM.docx-0-ORC6
Genes (5): CENPK, MAD2L1, MCM2, NCAPG, NDC80

Column: 12672_2026_5454_MOESM1_ESM.docx-0-CDCA8
Genes (5): AURKA, BUB1B, CDC6, NCAPH, TPX2

Column: 12672_2026_5454_MOESM1_ESM.docx-3-Gene
Genes (7): BAX, BCL2, CCL2, GAPDH, GINS1, GPX4, SLC3A2
